Paper: PMC11740642
Gene lists read by software from the paper's tables and supplementary files (Rummagene). Names were converted to human gene symbols, whatever the organism studied; row order is not kept.

Column: NIHMS2042808-supplement-1.xlsx-S1-Gene
Genes (27): ANKRD12, ANKRD17, ARHGAP35, CASZ1, CHD8, CLASP1, CNOT3, DDX17, EIF4G2, HDLBP, HECTD1, LAMC1, MSL3, NAA20, PHF21A, PPP1R12A, PRRC2A, RIF1, SETD1A, SPEN, TAF4, TANC2, TNRC6B, USP7, ZFHX3, ZNF292, ZNF462

Column: NIHMS2042808-supplement-1.xlsx-S2-gene
Genes (99): ACVR1B, AJAP1, AP2A1, ARHGEF12, ARID4A, ASIC2, ATP2B1, ATXN7L3, BAG6, BAZ1B, BRD4, BRPF3, BSN, CACNG3, CAMSAP3, CDC5L, CDK12, CECR2, CEP170, CNOT2, CTR9, CUL5, DAAM2, DDX46, DIDO1, DNAJC13, DOT1L, EIF3B, EIF4ENIF1, EIF4G1, ESCO1, FAM120A, FERMT2, GGNBP2, GLYR1, GTPBP4, HECTD4, JADE2, LRRC7, MAU2, MDM4, MED1, MYC, NAP1L1, NAV1, NBEA, NCOR1, NFKBIZ, NPEPPS, NRBP1, NUCLEOLIN, PACSIN1, PHF12, PKN2, PPFIA2, PPP1R10, PRKD2, PRR12, PTBP1, PTPN2, RANBP9, RB1CC1, RBBP6, RBM5, RFX3, RFX7, RNF38, RREB1, RSF1, RTF1, RUVBL2, SCAF4, SEMA4C, SF1, SF3A3, SHANK1, SMARCA5, SMG1, SRRM1, SRRM2, SSBP3, SUZ12, TET1, TJP1, TRAPPC8, TRIM28, UBAP2L, UNC79, WBP11, XKR4, XPO4, ZDHHC5, ZFHX4, ZFX, ZMYM4, ZNF654, ZNF865, ZSWIM8, ZZZ3
